Paper: PMC6690340
Source: Rummagene, which extracts columns of genes from supplementary tables. Genes are given as human symbols even where the study used another organism, and not in the table's order.

Column: v1.xml-Table_1-TRIM_protein
Genes (10): TRIM41 TRIM22 TRIM28 TRIM25 TRIM32 TRIM14 TRIM52 TRIM11 TRIM56 PML

Column: v1.xml-Table_2-TRIM_protein
Genes (21): TRIM33 TRIM27 TRIM32 TRIM56 TRIM44 TRIM4 TRIM11 TRIM29 TRIM14 TRIM26 TRIM23 TRIM28 TRIM13 TRIM21 TRIM6 TRIM24 TRIM65 TRIM31 TRIM38 TRIM25 TRIM5
